Paper: PMC12546416
Source: Rummagene, which extracts columns of genes from supplementary tables. Genes are given as human symbols even where the study used another organism, and not in the table's order.

Column: 11481_2025_Article_10252.nxml-Table_1-Primer_targets
Genes (5): BIRC5, NAMPT, RICTOR, RPTOR, SIRT1
